Source: Rummagene, which extracts columns of genes from supplementary tables. Genes are given as human symbols even where the study used another organism, and not in the table's order.

Genes (356): AADACL4 ABCB1 ABCB5 ACBD5 ACE2 ACR ACSL6 ACSM2A ADAM21 ADCYAP1 ADGRF3 ADM AGBL1 AIM2 ALDH16A1 ALDH1A1 AMFR AMY1A ANO7 ANTXR1 ANXA11 APBB1 ARG1 ARHGEF38 ARL1 ATOH7 B3GAT2 B4GALNT1 BAALC BAAT BBIP1 BCHE BMAL2 C12orf60 C22orf31 C2orf68 C2orf80 C4BPB CAPRIN2 CARD8 CBR4 CBY3 CCDC127 CCDC69 CCDC85C CCL20 CCNG1 CCNH CCT7 CD83 CDC42EP3 CDKL1 CDKN2C CEP164 CEP85 CEP85L CFAP70 CFHR1 CFHR5 CHIA CLDN10 CLEC3B CLUL1 CNNM1 CNOT2 COA7 COL5A3 CPO CRY2 CRYBB3 CSRNP2 CTLA4 CYP27C1 CYP2C8 CYP4F2 CYYR1 DCP1B DEFB121 DEPDC5 DFFA DGCR6L DGKZ DIPK1A DLC1 DLX6 DMD DMTN DNAAF4 DNASE1 DNTTIP1 DTYMK DUOXA1 EIF2AK4 EIF3L EIF4A1 ELAVL4 ELMO1 EMC1 ERI2 ERMP1 ETFBKMT EXOC1 F12 FAM156A FAM217A FAM3A FAM47A FAM91A1 FAT2 FBXL16 FBXL3 FBXO11 FCHO1 FGF11 FOXP2 FPR2 FYB1 GABRB1 GGTLC1 GLA GLIS1 GOLGA6L1 GPT GRAMD2B GRIK5 GTPBP10 GTPBP4 HDAC9 HDHD2 HEXIM2 HLA-DMA HMGCR HNMT HTR3A IFNA13 IFNW1 IFT70A IGIP IL13RA2 IL18RAP IL20RA INSC ITGB1BP1 JAK1 JAK3 JPT1 KLHL24 KPNA2 KRT23 KRTAP8-1 LCK LCP2 LGALS7 LPAR6 LPP LRCH2 LRRTM3 LSM12 LYRM7 MAGEC3 MAN1A1 MBD3L2 MCFD2 MED12 MED19 MIA3 MID1 MMRN2 MN1 MON1A MPHOSPH10 MRGPRX3 MS4A5 MT1B MYDGF MYF5 MYOF NANS NBPF15 NBPF9 NFIB NLRP11 NLRP14 NME5 NMT1 NOSIP NR3C1 NUP107 NUP93 OIT3 OR2T27 OR4C13 OR4N4 OR51I1 OR52A1 OR52N5 OR5B21 OR5F1 OR5I1 OR5J2 OR6Y1 OR8K1 OR8K5 PABPC1 PAGE2 PAMR1 PANK1 PARP4 PCDHA10 PCDHA13 PCDHA3 PDE2A PDK3 PELI1 PEX14 PFDN4 PFKM PGBD1 PGBD3 PIH1D1 PLAU PLEKHB1 PLIN1 POFUT2 POU4F1 PPM1J PPP1R14D PPP2R2B PPP3R1 PRADC1 PRKACB PRL PSMC1 PTGDR2 PTK2 QPCTL RAD21 RAF1 RAI14 RAPGEF4 RBM8A RCAN1 REM2 RFXAP RHAG RHOJ RIMOC1 RIMS1 RIPPLY1 RMDN2 RNASE8 RNF222 RPP40 RTL8B RTTN RUFY1 SCP2 SDCBP2 SEC22C SELE SELENOK SENP5 SENP8 SERINC3 SERPINB2 SGK3 SHISA3 SLC12A1 SLC22A15 SLC24A2 SLC27A2 SLC29A1 SLC2A3 SLC30A8 SLC38A11 SLCO4C1 SMAP2 SMARCAD1 SMC2 SNCA SNRPF SPANXA1 SPANXA2 SPANXN4 SPATA25 SPCS3 SPP2 SRPRB SSTR2 ST6GAL1 STMN2 SYBU SYNPO SYT2 TARP TBC1D10B TBC1D2B TCEAL2 TENT5C TES TGIF1 TGM3 TIAM2 TIGD6 TIMMDC1 TIPARP TMCO5A TMEM217 TMEM25 TMEM47 TNFAIP6 TNFSF15 TNMD TPM3 TRIM38 TRIM43B TSPYL6 TTC7A TYR UBAP2 UCP1 UGT1A9 UNC93A USP49 USP6NL UTF1 VIP VN1R4 VSIG1 VWA2 VXN WASHC5 WBP11 WNT1 XIRP2 XKR3 ZBTB20 ZC2HC1B ZC3H12A ZC3H13 ZC3HC1 ZDBF2 ZFAND6 ZFHX3 ZFP14 ZKSCAN7 ZNF219 ZNF223 ZNF225 ZNF250 ZNF443 ZNF571 ZNF594 ZNF646 ZNF668 ZNF787
Column: supp_gku1228_nar-02093-z-2014-File007.docx-9-HGNC_symbol
Caption: SUPPLEMENTARY DATA

Genes (354): AASDHPPT ACOX1 ACTN2 ADAM2 ADAM32 ADGRF5 AGFG1 ALPK1 AMER2 AMOT ANGPTL8 ANKUB1 APC ARHGAP6 ASB2 ATP13A4 ATP1A2 ATPSCKMT AWAT2 BANK1 BCAT1 BDH1 BTN1A1 BTN2A2 BTN3A2 BTN3A3 C1D C1orf94 C3AR1 C4orf33 C7 C9orf153 CADM2 CALCRL CAPS CASP8 CCDC178 CCDC198 CCNY CCR3 CCR6 CCT5 CDK12 CDK6 CDRT4 CFAP299 CHL1 CLEC12A CMC1 CMPK2 CNGA2 CNTN4 COL15A1 CPSF1 CRYGD CSMD3 CT55 CTAGE15 CTAGE4 CTXN3 CYP2C18 CYP3A5 CYREN DALRD3 DDX25 DDX6 DDX60L DHDH DHX32 DIMT1 DIPK1C DIRAS2 DNAJB7 DOC2A DOCK8 DPY19L1 DYNC2H1 EBNA1BP2 ECM2 EID1 EIF3C ELL ELOVL5 EMX2 ENPP7 EPHB6 ERG EVI2B EVI5L EXOSC4 EXPH5 FAM110A FAP FAR2 FAT3 FATE1 FBXO25 FCAR FCRL3 FGFBP2 FLRT3 FUNDC2 G6PC1 GABRR2 GATM GGH GJA8 GNL1 GSTM2 GSX1 H1-3 H2AC11 H2AP H2BW2 H4C7 H6PD HBE1 HBQ1 HBS1L HHIPL2 HMCN1 HMOX2 HSPB8 HTR3C HYLS1 ICE2 IDI2 IDS IFIH1 IFIT2 IFT56 IKZF1 INHBE INO80D INSL5 INTS6 IPO4 IQCF3 ITPRID1 KCNIP4 KDM2B KGD4 KIF18B KIR2DL1 KLF4 KLHDC1 KLHL31 KLRC1 KRTAP26-1 KRTAP29-1 LARP4 LIMA1 LMO2 LMTK2 LPIN3 LRRC39 LSG1 LTA LUC7L LYZL1 MACC1 MAGEB16 MAGEL2 MAML2 MARVELD2 MB MCTP1 METTL15 MICAL2 MMP13 MMP20 MON2 MPP4 MRPL32 MRPL34 MRPS27 MT4 MTUS2 MYH1 MYO16 MYO19 MYO3B NDE1 NDUFA8 NDUFAF3 NDUFS2 NEIL2 NETO2 NGB NKX2-1 NLGN1 NLGN4Y NLRP4 NLRP8 NME9 NOX1 NPTX2 NPTXR OPRD1 OR10T2 OR13C2 OR13C5 OR13F1 OR1A1 OR1S2 OR2A2 OR2S2 OR4D1 OR4D11 OR4F15 OR4L1 OR4P4 OR51M1 OR52E4 OR5D13 OR5K3 OR6N2 OR7C2 OR9Q2 ORC3 OTUD5 PABPC4L PAQR3 PCDHA5 PCDHGC3 PDX1 PDYN PELO PEX2 PHIP PIK3R1 PITX2 PLCH1 PLPPR5 PLS3 PNKP PNMA3 POLI PPP1R3A PPP2CA PRR23D1 PRR23D2 PTTG1 PUS3 PXK R3HCC1L RAB23 RAB27B RABGAP1L RABGEF1 RAD54B RADX RAG2 RALGAPA1 RAPGEF2 RBBP9 RBMS2 RCOR3 RELL1 RFPL4A RFX4 RGPD1 RGS4 RNF139 RNPEP RUNX1 RUNX1T1 SBDS SCGB1D4 SERPINB5 SERPINE1 SGCG SHOC1 SHOC2 SIDT1 SIGLEC14 SLA SLC4A5 SLITRK2 SLTM SLU7 SMAD5 SMC5 SMCO1 SMR3A SNCG SNU13 SP110 SPART SPATA24 STARD4 STC1 STYK1 TAAR6 TAGAP TAMM41 TAS2R9 TCF4 TCHP TCP11X2 TEX15 THNSL1 TLR10 TMED4 TMEFF1 TMEM128 TMEM51 TMPRSS12 TMPRSS2 TNPO1 TP53I11 TP53TG5 TRANK1 TRDN TREML4 TRIM49C TRMT9B TRPC5OS TRPM1 TTC39C TTYH2 TUSC1 TYW1 UPB1 USP39 VAT1L VPS37A WASL WDR72 YARS2 YIPF7 ZC3H11D ZC3H14 ZDHHC15 ZIC4 ZNF14 ZNF217 ZNF224 ZNF25 ZNF280D ZNF415 ZNF433 ZNF471 ZNF484 ZNF488 ZNF583 ZNF597 ZNF648 ZNF675 ZNF799 ZNF835 ZNF852 ZNG1B ZNG1E
Column: supp_gku1228_nar-02093-z-2014-File007.docx-9-HGNC_symbol_1
Caption: SUPPLEMENTARY DATA

Genes (361): AADACL2 ABAT ABCC2 ABCG8 ADAM28 ADGRD1 AFF4 AHCYL2 ALDH3B1 ALOX5AP AMACR AMELY ANKDD1B AOX1 AP3B1 ARHGAP19 ARHGEF15 ARL17A ASCC1 ATP5F1C B3GALT1 BAZ1A BEX2 BMPR1B BMX BRINP1 C16orf78 C22orf42 C2CD3 C5orf58 CACNG1 CALCR CARD16 CCDC149 CCDC7 CCDC71L CCL11 CCT2 CDCA3 CDK14 CDON CENPC CFAP300 CFP CKAP2 CLEC4G CNTN1 COL5A2 COL6A5 COMMD2 CPED1 CSAD CSMD1 CST11 CTBS CTSL CUL1 CUL3 CYP11B1 CYP2C9 CYP3A4 CYP4A22 DEFB131A DEFB4A DEK DHRS9 DIDO1 DKK4 DLGAP1 DNAI4 DNAJC13 DNAJC5B DRICH1 DXO DYNC2I2 DYRK1B ECSCR EFEMP1 EIF4G2 EMCN EMILIN2 EML4 ENC1 EPM2AIP1 ERAP2 ERH ESRRG EYA1 F3 FABP4 FAM120B FAM13A FAM229A FAM241A FCRL4 FEZF1 FGL2 FMNL2 FNTA FOXA2 FOXD1 FPR1 FRG2 FRG2B FRMPD4 FUT5 GABPB1 GALNT12 GARIN2 GFI1 GNG11 GOPC GPM6A GRID2 GRIP1 GSPT2 H2BW1 HAPLN2 HBD HFM1 HHEX HIF1A HIVEP1 HMGN3 HRNR HSD11B1 HTR3E IBSP ICA1 IFI27L2 IFIT3 IFNB1 IFNL3 IRAK2 ITGBL1 ITIH2 ITPR2 JOSD1 KATNAL1 KCNK6 KCNQ3 KEL KICS2 KIF16B KIF2A KIZ KLF14 KLF7 KLF9 KLHDC10 KLHL7 KLHL8 KRT26 KRTAP19-3 KRTAP19-7 KRTAP4-11 KRTAP6-2 LACRT LGALS9B LIPA LMOD2 LNX1 LONRF2 LRRD1 LSM6 LYLDT1 MAGEB10 MAMLD1 MAP3K2 MAP3K7CL MAPK15 MARCO MARF1 MBLAC2 MC2R MCEE MED10 METAP2 MGP MGST1 MIER1 MIOS MLPH MOG MORC4 MRPS12 MSR1 MSRA MTMR2 MTUS1 MUC15 NCEH1 NCOA4 NKRF NLRP10 NMB NNT NOX5 NPIPA1 NPIPA3 NPIPA7 NRAS NRCAM OAS3 OR10H4 OR13A1 OR13C4 OR1K1 OR2AP1 OR4C11 OR4S2 OR51B4 OR51L1 OR5AN1 OR5K1 OR5K4 OR6C76 OR6N1 OR9G1 OTOGL OVOL2 P2RY13 PABIR3 PAPOLG PCDHA1 PCDHA8 PCDHB15 PCDHB4 PCDHGA12 PCYT2 PDE1A PDPN PERP PFN2 PHLDB2 PHTF2 PJA1 PKIA PPBP PPFIA2 PPIAL4A PPIAL4C PPIAL4G PPM1A PPP2R5A PRKAR1B PRPSAP2 PSCA PSMC3IP PTPN4 R3HDM2 RAB39B RAMAC RANBP17 RCAN3 RDH11 RERGL RGPD5 RGS21 RHOD RNF141 RNLS ROCK1 RPL4 RPS4X RPS6KA5 S100A12 SCHIP1 SCLT1 SCN1A SETBP1 SETMAR SH2D1B SHROOM3 SLAIN1 SLC10A2 SLC11A1 SLC14A2 SLC22A9 SLC26A7 SLC2A6 SLC4A7 SLC6A13 SLC71A2 SLCO1A2 SLCO1B3 SLITRK2 SMARCC1 SMIM19 SMR3B SOX6 SP140 SPACA5 SPANXN2 SPANXN3 SPARCL1 SPDYA SPECC1L SPINK9 SPINT3 SSH2 SSX2IP STAMBPL1 STARD13 STATH STOML2 SULT1E1 SYT1 SYTL5 TAAR5 TARS1 TAS2R3 TBC1D1 TBC1D3 TBC1D3C TBC1D3F TBL2 TECTA TESPA1 THSD7B THUMPD3 TKTL2 TLR4 TMEM179 TMEM252 TMPRSS11B TMPRSS11F TMT1A TNF TNFSF11 TNIP3 TOMM70 TOR2A TRDMT1 TRIM4 TSHB TTC32 TVP23B UBA6 UBE2E1 UBE2V1 UHMK1 USP5 UVRAG VPS13A WLS XRN1 ZAR1L ZBED2 ZBTB38 ZFYVE1 ZKSCAN4 ZNF185 ZNF248 ZNF3 ZNF43 ZNF528 ZNF772 ZNF83 ZSCAN4 ZWILCH
Column: supp_gku1228_nar-02093-z-2014-File007.docx-9-HGNC_symbol_2
Caption: SUPPLEMENTARY DATA

Genes (358): ABCA5 ACOX3 ACSF3 AGTPBP1 AK2 AMPD1 AMPD2 AMPD3 ANGPTL3 ANKRD50 ANKS4B ANO10 ANTXR2 AOPEP ARHGAP15 ARHGEF9 ASH1L ATP1B3 ATP5F1B B4GALT7 BCAR1 BCO1 BEGAIN BFAR BIN3 BMP6 BPY2B BRDT BRIX1 C10orf67 C11orf52 C1orf105 C2CD4D C5orf22 C8orf34 CADM1 CASP14 CCDC15 CCKAR CCND3 CD1B CD1E CD34 CD86 CDH17 CDH18 CDH19 CDH9 CDIN1 CELF1 CEP126 CEP128 CFAP276 CFAP36 CFAP44 CGRRF1 CHCHD1 CHPF2 CHST11 CIMIP7 CIROZ CLDN11 CLDN8 CNIH4 CNTN3 CNTN6 COL4A2 COX8C COXFA4L3 CPN1 CREB3L4 CROT CSN2 CWC15 CXADR CYLC1 CYLC2 CYP11B2 DCAF8L1 DGKI DHX57 DNAH8 DNAJC8 DOCK9 DPF1 DTNA DUSP19 EFCAB5 EHBP1 EIF2A EIF4EBP2 EPB41L2 ERLEC1 ERP29 EXOC8 F2RL2 FABP6 FABP7 FAM204A FCRLB FER1L5 FGF14 FOXR2 GABRA2 GADD45A GCHFR GDI1 GJD4 GLTPD2 GLUD2 GMDS GNG2 GNPTAB GOT2 GPR15 GPR22 GPR52 GSAP GSTK1 H2AC8 H2AX HARBI1 HINFP HNF4A HPR HPRT1 HSD17B1 HSD3B2 IFT38 IFT80 IGSF23 IL2 IL22RA2 IL3RA INPP4A IPO8 IQGAP3 ISCA1 ITIH6 KCMF1 KCP KCTD4 KIF20B KIFAP3 KLF5 KLRF2 KRT2 KRT6B KRT6C KRT84 KRTAP21-3 KRTAP27-1 LCE3C LDHD LIPI LIPK LRRC3 LURAP1 LYPD5 MAOB MAZ MDC1 MFF MICALL1 MITF MMP28 MOBP MOS MOSPD2 MPPED2 MROH2B MRPL35 MRPS18A MSH3 MTIF3 MUC17 MYL10 MYL12A NCALD NCOA2 NCOA7 NDUFAF4 NDUFB4 NEBL NELL2 NIP7 NLGN3 NOTO NPR1 NRF1 NSL1 NT5C3A NTRK2 NUCB1 NXPE4 OLR1 OR10A2 OR10A7 OR12D3 OR1L4 OR2AG2 OR2B3 OR2G6 OR4A47 OR4C15 OR4C3 OR4D6 OR4M2 OR4N2 OR51A4 OR52N4 OR56A3 OR5H2 OR5W2 OR6V1 OR8G5 OR8I2 PATE2 PCDHA7 PCDHGA11 PCDHGA2 PDC PDCD1LG2 PDE1C PDE4B PGAP6 PIK3C2A PIP PLCB1 PLEKHS1 PLG PLGLB1 PLGLB2 PMVK PPARD PPFIBP2 PPP1R42 PRDM13 PRDM2 PRR19 PRRC1 PSIP1 PSMA1 PSMF1 PTDSS1 PTGER3 PTMS PTPRO PTPRS PUM3 QTMAN RAB18 RAB40A RAD1 RANBP3L RANBP6 RBFOX2 RBFOX3 RBM15 RBM43 RECK REV3L RFK RFX3 RGS12 RGS18 RGS3 RHOBTB2 RIT2 RNF182 RNF25 RRAGD RTL4 RTN4 SAMD13 SCARB1 SCN2A SCNN1A SENP6 SERINC1 SERP1 SERPINB12 SERPINB7 SKIC2 SLC13A4 SLC24A1 SLC35F5 SLC38A4 SLC39A8 SLC5A12 SLC7A3 SLC8A2 SLC8B1 SLFN14 SMC4 SMCO2 SNRNP35 SNX15 SNX18 SORBS2 SOX17 SPA17 SPATA45 SPG7 SRSF11 ST6GALNAC6 STAT4 STS SUMO4 SYTL2 TAF1B TAF8 TBL1X TBL1Y TDRP TGFB2 TGOLN2 THAP2 TM4SF5 TMED10 TMEM123 TMEM268 TMEM87B TMPRSS11D TMSB10 TNP2 TRAPPC2 TRIM42 TRIP12 TRMT6 TRPC5 TSPAN12 TTC21B TTC23 TTC28 TULP2 UBE2N UGT1A6 UGT3A1 UPF3A USP25 VCPIP1 WDR25 WFDC11 XCL1 XKR7 YKT6 YY1AP1 ZBTB32 ZBTB8B ZFC3H1 ZFP37 ZNF148 ZNF350 ZNF365 ZNF426 ZNF836 ZNF91
Column: supp_gku1228_nar-02093-z-2014-File007.docx-9-HGNC_symbol_3
Caption: SUPPLEMENTARY DATA

Genes (359): ABCC10 ABCG2 ACSM3 ACTB ADA2 ADCY10 ADORA3 AGXT2 AKNAD1 AKR1C1 AKR1C4 ALG8 ALPK3 AMPH ANP32B APPL2 ARHGAP17 ARHGEF3 ARHGEF33 ARHGEF4 ARID4B ARL11 ARMC7 ARMCX1 ARMCX2 ARNT ASCL5 ATP2C1 ATP5PO ATXN7 BCAR3 BCS1L BET1 BLOC1S4 BLOC1S6 BPIFB1 BTG2 C5orf63 C6orf89 CBX2 CCDC146 CCDC158 CCDC171 CCDC18 CCDC73 CCL2 CCT6B CD274 CD3E CDC42BPB CDH2 CDK2AP1 CDX4 CECR2 CFAP210 CFH CHAC2 CHRNB4 CLCN3 CLDN15 CLDN17 CLGN COL24A1 COPA CORO1C CRADD CRYZ CSTF2 CTDNEP1 CXXC4 CYP2C19 CYP7A1 DAAM2 DAB2IP DBX2 DENND11 DENND2A DERL1 DNAJB5 DNAJC28 DSEL DUOX1 DUSP29 DYDC2 EFCAB7 EFNA1 ELF2 ELF5 ENPP6 ERAP1 ERBB4 ERVMER34-1 ETFB F13B F9 FABP2 FAM107B FAM89B FBXW7 FCRL5 FER1L6 FGD2 FNTB FOXC2 FOXD4L4 FOXG1 FREM1 FRG1 FXYD6 FXYD6-FXYD2 GABRE GALNT14 GALNT7 GART GJD3 GLRA2 GMEB2 GNGT1 GPC2 GPR3 GRIN3A GRM4 GRXCR1 GSTO1 GTPBP8 GTSF1 H4C9 HADH HOXA6 HSPA13 HYI IL21R INPP5F ITGB3BP KCNC2 KCNMB2 KIF2C KIFBP KLHL23 KLK14 KLRC2 KLRC3 KLRC4 KLRC4-KLRK1 KRT31 KRT33A KRT35 KRTAP22-2 LAMTOR5 LEMD1 LIPE LIPJ LMBRD1 LMNTD1 LRRC18 LRRC25 LRRC3B LYG2 LYZL6 MAP2K5 MAP3K1 MAP3K10 MAS1L MBNL1 MCMDC2 ME1 MED6 MEPE MEST MIS18BP1 MNAT1 MORF4L1 MPP7 MRE11 MYL1 NADSYN1 NAP1L1 NAT1 NCKAP1 NDST3 NEGR1 NEK2 NEUROG1 NFASC NHLH2 NIPA1 NMUR2 NOP58 NOS2 NOTUM NOX3 NR2F2 NRAP NT5DC1 NTMT2 NUPR2 NXPE3 OLFML3 OR10H5 OR10K1 OR14A16 OR1D5 OR2M2 OR2M4 OR4C16 OR4F29 OR4N5 OR51G2 OR56B1 OR5AR1 OR7D2 OR8J1 OVCH2 OVOL3 PABPN1 PAGR1 PALMD PAQR9 PARS2 PCDHA2 PCYT1B PDE6H PEAR1 PENK PHACTR3 PHOSPHO2 PI3 PIGB PLCL1 PNCK PON1 POU2AF3 POU2F1 PPEF1 PPIL1 PPIP5K1 PPP1R12B PRAMEF8 PRCD PSAPL1 PYGO2 QSER1 RAB3GAP2 RANBP2 RANBP9 RB1CC1 RCC1 RCCD1 RCHY1 REP15 RGMA RHBDL2 RHD RICTOR RIN2 RMDN1 RNF103-CHMP3 RNF39 RPF2 RPN2 RPP38 RPS27 RRAS2 RXYLT1 SARM1 SAXO4 SCG2 SCGB3A2 SCMH1 SCNM1 SCRN3 SDS SERF2 SERPINA1 SERPINB6 SFR1 SFRP4 SGMS2 SGTA SIAH2 SIL1 SIN3A SIRT2 SLC16A2 SLC37A4 SLC9A6 SMG6 SMIM2 SP7 SPAM1 SPINK2 SPINK6 SPRR2A SPTA1 SRP72 STK26 SULT1A1 SULT1A2 SYNJ2 TAAR9 TAS1R2 TAS2R16 TATDN3 TBC1D5 TBCCD1 TCEAL4 TCF20 TENM2 TFB2M TFIP11 TLR2 TMEM17 TMEM205 TMEM207 TMPRSS11A TMT1B TNFSF4 TP63 TPTE2 TRIM10 TRIM15 TRIM48 TRIM61 TRIQK TRIT1 TRNP1 TSBP1 TSHZ2 TTC1 TTC34 TTLL6 TTN UBA5 UFSP2 UNC5D URGCP USF1 USP17L3 VN1R2 VPS53 VPS72 VSIG2 WDR19 WDR27 WDR82 WWTR1 YJU2B ZBTB5 ZFP90 ZMIZ2 ZNF227 ZNF391 ZNF474 ZNF609 ZNF672 ZNF713 ZNF830 ZPBP2 ZXDB
Column: supp_gku1228_nar-02093-z-2014-File007.docx-9-HGNC_symbol_4
Caption: SUPPLEMENTARY DATA

Genes (348): ABCD2 ABHD10 ACACA ACBD6 ACOT12 ADIPOQ ADRM1 AGMAT ALDH18A1 AMBP ANG ANKRD1 ANKS1B APBB2 APOBEC1 AQP1 ARB2A ARHGAP20 ARHGAP24 ARMC1 ASAH2 ASTN1 ATG14 ATXN2 AURKA B3GALNT1 B3GALT2 BCL2L14 BCORL1 C16orf46 C3orf38 CA1 CA12 CAB39 CALHM4 CAPN8 CAPZA2 CCDC181 CCDC88A CCK CCNI2 CD47 CD93 CDC14B CDC23 CDC73 CDCA4 CDK4 CEACAM21 CEP112 CEP70 CES1 CES3 CHRFAM7A CIAPIN1 CLDN24 CLEC5A CLRN3 CNDP2 CNGA1 CNPY3 COL10A1 COMMD5 COMT COTL1 COX5A CPEB4 CSF2RB CSNK1A1L CSTF1 CSTF3 CYGB DCAF5 DCDC1 DCSTAMP DDOST DDR2 DEFB115 DEFB127 DEFB132 DEPTOR DKKL1 DNAAF10 DNAH17 DNAJB13 DNAJC12 DOP1A DPYD DRC11 DTX2 DUT DYNLL1 EBLN2 ECI2 ECSIT EGFL8 EIF2B2 EIF3M ELF1 EMSY ERAS ERCC6L ERLIN1 EYS FAIM FAXDC2 FBP2 FBXL8 FILIP1L FOXP1 FOXP3 FUBP3 GAPT GARIN6 GASK1B GBP4 GGPS1 GNB3 GOLT1B GOSR2 GPATCH8 GRAMD1C H1-4 HABP2 HAND1 HARS1 HAUS5 HERPUD1 HHLA1 HIPK1 HLCS HLTF HOXB9 HRH2 IER5L IFNG IGSF9 IGSF9B IL17A IL17B IL1RN IMPG2 ISG15 JAM3 KATNA1 KCTD8 KIF18A KIRREL1 KLK2 KRT28 KRT39 KYAT3 KYNU LCE1E LCE2B LEMD3 LIMS1 LIX1 LMNA LRRC40 LRRC4C LY86 LYRM2 MAGEC1 MAGED2 MAP7D1 MEF2B MEOX1 METTL25 MFSD11 MOV10 MPZ MRGPRF MRPL15 MYBL2 MYL3 MYO18A NARS2 NBN NCKAP1L NCOR1 NDUFB6 NLRC5 NPFFR1 NPIPB9 NPNT NR2F1 NRDE2 NRG1 NUDT12 OLFML2A OPA1 OR10G7 OR11G2 OR1E2 OR2A42 OR2L8 OR4K5 OR52I2 OR5M3 OR6C1 OXNAD1 PAGE2B PARK7 PARN PCDH11X PCDH11Y PCDHA12 PCDHA9 PCDHB3 PCDHB7 PCDHGB2 PCED1B PCGF5 PCSK1 PDCD7 PEPD PEX3 PGLYRP3 PGRMC1 PLA2G5 PLCE1 PLEKHA5 PLEKHA6 PLEKHB2 PLEKHD1 PLS1 PNO1 POLA1 POM121 POU2AF2 PPIH PPP1R14B PPP2R2C PPP5C PRAMEF13 PRDM8 PRKX PRMT6 PRPS2 PRSS23 PSMA2 PTCD3 PTPN20 PUM1 RAD23B RAG1 RASAL2 RASGEF1B RASGRP2 RBM44 RBMS3 RFXANK RHOG RLN1 RNASE4 ROBO1 RPL21 RPRD1A RPS24 RPS6 RRM2 RRM2B RSPH10B2 SARAF SAXO2 SDAD1 SDC1 SDC3 SERPINA5 SH3BP5 SHCBP1L SI SIT1 SKIL SLC16A9 SLC38A9 SLC6A7 SLC9A7 SMAD3 SMARCA2 SMTNL1 SMYD1 SNTG1 SNX30 SOS1 SPAG1 SPATC1L SPDYE2 SPDYE2B SPMIP6 SPP1 SPRY1 SPSB2 SSR2 STAU2 STK4 STOX2 STX19 SURF4 SVIP TAF10 TAF5L TAX1BP1 TBC1D8B TBR1 TCEAL7 TCP10L TEAD2 THOC3 TINAGL1 TMED5 TMEM212 TMEM54 TMEM62 TOMM7 TPRN TRAPPC3 TRPC7 TRPM6 TSGA10 TUBB UBE2D4 UBE3D UHRF1 USP40 VDR VGLL4 VN1R1 VTN VWA3B WAPL WASF2 WBP2 WDR74 WNT16 ZBTB45 ZC2HC1A ZC4H2 ZCCHC13 ZMYM3 ZNF124 ZNF407 ZNF417 ZNF596 ZNF618 ZNRF1 ZSCAN21
Column: supp_gku1228_nar-02093-z-2014-File007.docx-9-HGNC_symbol_5
Caption: SUPPLEMENTARY DATA

Paper: PMC4267649
